Paper: PMC10048903
Gene lists read by software from the paper's tables and supplementary files (Rummagene). Names were converted to human gene symbols, whatever the organism studied; row order is not kept.

Column: ijms-24-05356.nxml--Name_1
Caption: SNs, followed by TP53, EGFR, JUN, AKT1, CTNNB1, EGF, and RHOA (Figure 3 and **Table 2**)  The bottleneck-hub and their interaction strength with subnetworks in the CRC–PPINHRAS*TP53EGFRJUNAKT1CTNNB1EGFRHOA
Genes (10): TP53 AKT1 FOS EGF CTNNB1 EGFR CYCS HRAS JUN RHOA

Column: ijms-24-05356.nxml--Name_of_Bn-H
Genes (7): TP53 RHOA AKT1 JUN CTNNB1 EGF EGFR
